Paper: PMC9058369
Source: Rummagene, which extracts columns of genes from supplementary tables. Genes are given as human symbols even where the study used another organism, and not in the table's order.

Column: sj-docx-1-jhc-10.1369_00221554221095530.docx-1-Uro_vs_Basal; sj-docx-1-jhc-10.1369_00221554221095530.docx-1-GU_vs_Basal
Caption: sj-docx-1-jhc-10.1369_00221554221095530 – Supplemental material for Immunohistochemical Assays for Bladder Cancer Molecular Subtyping: Optimizing Parsimony and Performance of Lund Taxonomy Classifiers  Click here for additional data file
Genes (21): KRT20 FOXA1 EPCAM CCNB1 TP63 CDH1 E2F3 FGFR3 VIM RXRA SYP UPK3A PPARG CHGA RB1 KRT5 NCAM1 CDH3 CCND1 GATA3 KRT14

Column: sj-docx-1-jhc-10.1369_00221554221095530.docx-1-Uro_vs_GU
Genes (21): EPCAM CCND1 KRT20 PPARG UPK3A SYP CDH3 RXRA TP63 ZEB2 FOXA1 TUBB2B E2F3 CDH1 CCNB1 KRT5 VIM FGFR3 KRT14 GATA3 RB1
